Paper: PMC8494923
Source: Rummagene, which extracts columns of genes from supplementary tables. Genes are given as human symbols even where the study used another organism, and not in the table's order.

Column: 41467_2021_26242_MOESM1_ESM.xlsx-SD3-Supplementary_Data_3_Statistics_of_the_qualifying_variants_contributing_to_significantly_metabolite-associated_genes
Caption: The original version of the Supplementary **Data**  Supplementary Information
Genes (26): ACADM ACP2 ACSF3 ACY1 AFMID ALDH6A1 ALDH9A1 ALPL ASL BBOX1 CALY DMGDH FOLH1 HAL NAT1 OPLAH OR8U3 PHYHD1 PTER PYROXD2 RIOX1 RNPEP SLC6A19 SUGCT TTC38 UPB1

Column: 41467_2021_26242_MOESM1_ESM.xlsx-SD4-Unnamed_1
Caption: The original version of the Supplementary **Data**  Supplementary Information
Genes (116): ABO ACADM ACP2 ACSF3 ACVRL1 ACY1 ADGRB2 AFMID AIMP1 ALDH6A1 ALDH8A1 ALDH9A1 ALMS1 ALPL AMPD1 APLNR AQP1 ARHGAP17 ASL ATP2B2 BBOX1 BRD1 BUB1B C2 CALY CHCT1 CLEC4F COPA CPT1C DCUN1D2 DECR2 DEFB118 DHTKD1 DHX57 DIPK1C DMGDH DNAJC3 DPYD DVL1 DYRK4 DYSF FAT1 FOLH1 FSCB GAREM2 GPCPD1 HAL HAO2 IFIH1 IFTAP IL36RN ITGA4 KDELR3 KRIT1 LHCGR LNPEP LRRC15 MMUT MOAP1 MTUS1 MUSK NAALAD2 NAT1 NAT8 NCOA7 NEK1 NFRKB NME9 NOL6 NPC2 NUP188 OGDHL OPLAH OR4C16 OR4S1 OR5AP2 OR5D13 OR8U3 OR9Q1 PCOLCE PHYH PHYHD1 POMGNT2 PTER PYCR3 PYROXD2 RIMBP2 RIOX1 RMC1 RNPEP RSKR SACK1G SCEL SCN5A SLC10A2 SLC47A1 SLC6A19 SRRM5 SUGCT SYPL2 TAP2 TEKTIP1 TIMELESS TRIM69 TTC38 TTLL9 UGT2B7 UPB1 ZC3H7B ZNF17 ZNF213 ZNF277 ZNF655 ZNF710 ZNF793 ZNHIT6

Column: 41467_2021_26242_MOESM1_ESM.xlsx-Sheet1-geneName
Caption: The original version of the Supplementary **Data**  Supplementary Information
Genes (19): ACADM ACP2 ACSF3 ACY1 AFMID ALDH9A1 ALPL ASL DMGDH HAL NAT1 OPLAH OR8U3 PHYHD1 PTER SLC6A19 SUGCT TTC38 UPB1

Column: 41467_2021_26242_MOESM1_ESM.xlsx-Sheet2-geneName
Caption: The original version of the Supplementary **Data**  Supplementary Information
Genes (75): ABO ACADM ACP2 ACSF3 ACVRL1 ACY1 AIMP1 ALDH6A1 ALDH8A1 ALDH9A1 ALMS1 ALPL AMPD1 APLNR ARHGAP17 ASL ATP2B2 BBOX1 BRD1 BUB1B C2 CALY CD226 CPT1C DECR2 DEFB118 DHTKD1 DIPK1C DMGDH DPYD DVL1 DYRK4 EXOSC9 FBXW5 FOLH1 FSCB HAL IFIH1 IL36RN ITGA4 KRIT1 LHCGR LNPEP MMUT MOAP1 MUSK NAALAD2 NAT1 NAT8 NCOA7 NEK1 NFRKB NOL6 NPC2 NUP188 OGDHL OPLAH PHYH PTER PYROXD2 RNPEP SCEL SCN5A SCYL1 SFI1 SLC10A2 SLC47A1 SLC6A19 TAP2 TMPRSS3 TRIM69 UGT2B7 UPB1 ZNF213 ZNF655

Column: 41467_2021_26242_MOESM1_ESM.xlsx-gene-Unnamed_0
Caption: The original version of the Supplementary **Data**  Supplementary Information
Genes (107): ABO ACADM ACP2 ACSF3 ACVRL1 ACY1 ADGRB2 AFMID AIMP1 ALDH6A1 ALDH8A1 ALDH9A1 ALMS1 ALPL AMPD1 APLNR ARHGAP17 ASL ASPA BBOX1 BRD1 BUB1B C2 CALY CD226 CLEC4F CPT1C DCUN1D2 DECR2 DEFB118 DHTKD1 DHX57 DIPK1C DMGDH DPYD DVL1 DYRK4 EXOSC9 FBXW5 FOLH1 FSCB GAREM2 HAL IFIH1 IL36RN ITGA4 KDELR3 KRIT1 LHCGR LNPEP LRRC15 MMUT MOAP1 MUSK NAALAD2 NAT1 NAT8 NCOA7 NEK1 NFRKB NME9 NOL6 NPC2 NUP188 OGDHL OPLAH OR4S1 OR5AP2 OR5D13 OR8U3 OR9Q1 PHYH PHYHD1 POMGNT2 PTER PYCR3 PYROXD2 RIOX1 RMC1 RNPEP RSKR SCEL SCN5A SCYL1 SFI1 SLC10A2 SLC47A1 SLC6A19 SRRM5 SUGCT SYPL2 TAP2 TEKTIP1 TMCC2 TMPRSS3 TRIM69 TTC38 TTLL9 UGT2B7 UPB1 ZC3H7B ZNF17 ZNF213 ZNF655 ZNF710 ZNF793 ZNHIT6

Column: 41467_2021_26242_MOESM1_ESM.xlsx-gene-Unnamed_2
Caption: The original version of the Supplementary **Data**  Supplementary Information
Genes (25): ACADM ACP2 ACSF3 ACY1 AFMID ALDH9A1 ALPL ASL BBOX1 CALY DMGDH FOLH1 HAL NAT1 OPLAH OR8U3 PHYHD1 PTER PYROXD2 RIOX1 RNPEP SLC6A19 SUGCT TTC38 UPB1

Column: 41467_2021_26242_MOESM1_ESM.xlsx-SD5-Unnamed_2
Caption: The original version of the Supplementary **Data**  Supplementary Information
Genes (11): AASS ACADM ACADSB ACY1 CTH DMGDH GLB1L HAL IVD PAH SLC7A9

Column: 41467_2021_26242_MOESM1_ESM.xlsx-SD6-Supplementary_Data_6_Statistics_of_the_qualifying_variants_contributing_to_significantly_metabolite_ratio-associated_genes
Caption: The original version of the Supplementary **Data**  Supplementary Information
Genes (7): ACADM ACY1 CTH DMGDH IVD PAH SLC7A9

Column: 41467_2021_26242_MOESM1_ESM.xlsx-SD8-Unnamed_2
Caption: The original version of the Supplementary **Data**  Supplementary Information
Genes (30): ACADM ACP2 ACSF3 ACY1 AFMID ALDH6A1 ALDH9A1 ALPL ASL BBOX1 CALY CTH DMGDH FOLH1 HAL IVD NAT1 OPLAH OR8U3 PAH PHYHD1 PTER PYROXD2 RIOX1 RNPEP SLC6A19 SLC7A9 SUGCT TTC38 UPB1
